Paper: PMC4090438
Gene lists read by software from the paper's tables and supplementary files (Rummagene). Names were converted to human gene symbols, whatever the organism studied; row order is not kept.

Column: BMRI2014-296747.pdf-3-HLA-DPA1
Genes (15): CD4, HLA-DPB1, RELA, HLA-DMB, HLA-DRB3, HLA-DRB1, HLA-DQB1, HLA-DQA1, HLA-DRB4, PTEN, PAK1, HLA-DOA, HLA-DQA2, HLA-DRA, HLA-DRB5
